Paper: PMC11730024
Source: Rummagene, which extracts columns of genes from supplementary tables. Genes are given as human symbols even where the study used another organism, and not in the table's order.

Column: 13568_2024_Article_1811.nxml-Table_1-Isolate_code
Genes (11): CD1D, C3, C9, C5, C2, SUPT20H, C4A, CYRIB, C7, C12orf57, C6
